Source: Rummagene, which extracts columns of genes from supplementary tables. Genes are given as human symbols even where the study used another organism, and not in the table's order.

Genes (10): BARD1, CDKN1B, CPZ, HACE1, KIF15, LIN28B, LMO1, MMP20, NEFL, TP53
Column: v1.xml-Table_2-CandidateGene_s

Paper: PMC6893873
